Paper: PMC10978894
Source: Rummagene, which extracts columns of genes from supplementary tables. Genes are given as human symbols even where the study used another organism, and not in the table's order.

Column: 41598_2024_57300_MOESM1_ESM.xlsx-Sheet1-TNF-ALPHA; 41598_2024_57300_MOESM1_ESM.xlsx-sheet_3-Unnamed_0; 41598_2024_57300_MOESM1_ESM.xlsx-sheet_4-Unnamed_0
Genes (5): BAG6, C6orf47, CLIC1, GPANK1, PRB3
